Gene lists read by software from the paper's tables and supplementary files (Rummagene). Names were converted to human gene symbols, whatever the organism studied; row order is not kept.

Genes (5): CCR7, GAPDH, ABCA1, NFKB1, SIRT1
Column: mmr-16-03-3315.nxml--Gene
Caption: and 60°C for 1 min. The primer sequences used in real-time-PCR are shown in **Table I**  Primer sequences used for quantitative real-time PCRmTORp70S6KSIRT1NF-kBTNF-αLXR-αCCR7ABCA1GAPDH

Paper: PMC5548025
